Paper: PMC3267680
Source: Rummagene, which extracts columns of genes from supplementary tables. Genes are given as human symbols even where the study used another organism, and not in the table's order.

Column: 1476-511X-10-239.nxml--Ageing
Caption: up-regulated or down-regulated by the various treatments are described in Tables 8, 9, and **10**  Microarray analyses of RNA after treatment with LPS, LPS + dexamethasone (Dexa), or dexamethasone (Dexa) of macrophages from 8-week-old C57BL/6 male miceGenesIL-6 (IFNβ2)CD40IL-1βIFIPTHDTRAF1USP9IL1RACD69VCAM1RASGRP1CCL8SERPINABCCICAM1IL1αLRRC17IL-12αTNFAIPNFKBIATP2A29230106B05UBE2PKIAgeingABCD2RASGRP3PTBP2IFNGR1TNP14930503B16PHKA2UBE2D2HCAP-GATP6V1HLRRN1PRKGII
Genes (23): ABCC1, ABCD2, ATP2A2, ATP6V1H, CCL8, CD40, CD69, HTT, ICAM1, IFNGR1, LRRC17, LRRN1, NFKBIA, PHKA2, PTBP2, RASGRP1, RASGRP3, TNP1, TRAF1, UBA7, UBE2D2, USP2, VCAM1

Column: 1476-511X-10-239.nxml--Unnamed_1
Genes (22): ABCC1, ABCD2, ACTL6B, ATP2A2, CCL8, CCND2, CD40, CD69, GIMAP1, ICAM1, IFNGR1, PHKA2, PSMB2, PTBP2, RASGRP1, RASGRP3, SOCS3, TNF, TNP1, TRAF1, UBE2D2, VCAM1
